Paper: PMC5812891
Gene lists read by software from the paper's tables and supplementary files (Rummagene). Names were converted to human gene symbols, whatever the organism studied; row order is not kept.

Column: mmc2.xlsx-Height-Nearest_Gene
Caption: Table S1. Summary of Jointly Associated SNPs Suggested by SOJO
Genes (414): ACAN, ACBD4, ACOT11, ADAM28, ADAMTS10, ADAMTS17, ADAMTS19, ADAMTS2, ADAMTS3, ADAMTS6, ADAMTSL1, ADAMTSL3, ADAP2, ADGRG6, ADGRV1, AKR1A1, AKR1C1, ANAPC13, AP3B1, APP, ARHGAP21, ARHGEF12, ARID1B, ARIH1, ARL14EP, ARSG, ATF7IP, ATP2B1, ATP5MC1, AXIN2, B4GALNT3, BANF2, BCKDHA, BCL6, BCL7A, BICRA, BMP2, BMP6, BNC2, BOD1, BST2, BSX, C14orf39, C17orf67, C2CD4A, C5orf22, CABLES1, CAMK2D, CAMKMT, CAPZA1, CAPZB, CASKIN1, CCDC3, CCDC50, CCDC57, CCDC91, CCND3, CCNJ, CD2AP, CDC16, CDC42EP3, CDK6, CDKN1B, CDKN2C, CENPW, CEP120, CEP192, CFAP61, CFAP65, CFDP1, CHCHD7, CHD8, CIAO3, CLIC4, CLOCK, CLXN, CNOT4, COL11A1, COL15A1, COL27A1, COL6A1, COL8A1, COLGALT2, CPED1, CPZ, CREB3L2, CRISPLD1, CS, CSH2, CSMD1, CTDSP2, CTNNB1, CTU2, CYP19A1, CYSLTR2, CYTH1, CYTL1, DAAM1, DAB2, DCUN1D3, DDAH1, DDX6, DIPK1A, DIS3L2, DLC1, DLEU7, DMP1, DNM3, DNMT3A, DOCK3, DOT1L, DTL, DYM, ECE1, EDNRB, EFEMP1, EIF2AK3, EIF3H, EML4, ESR1, ETV6, EXOSC9, EZH1, EZH2, FAM151B, FAM53B, FAM8A1, FBN1, FBN2, FBXW11, FER, FGFR2, FGFR4, FILIP1, FLI1, FLNB, FMO5, FN1, FNDC3B, FOXD2, FOXF1, FRS2, FRYL, FUBP3, GAL, GALR1, GCC2, GCKR, GDF5, GFPT2, GHR, GIPC2, GLCCI1, GLI2, GMDS, GNA12, GNAS, GPC5, GRB10, GRB2, GRK5, GRM1, GSDMC, H1-10, H6PD, HDAC11, HDLBP, HEXB, HHIP, HLA-C, HLA-G, HLX, HMGA1, HMGA2, HOMEZ, HPR, HSP90B1, ID4, IGF1R, IGF2BP2, IGF2BP3, IGFBP3, IGFBP4, ILF3, INSR, IPPK, ISL1, ITGB8, ITPR1, JAZF1, KBTBD2, KCNE2, KCNE4, KCNJ12, KCNJ15, KCNJ16, KCNQ1, KCTD9, KLF11, KLF12, KLHL24, L3MBTL3, LACTB, LATS2, LCORL, LIN28B, LPAR1, LRCH1, LRRC36, LTBP1, LTBP2, LTK, LUZP1, MAFB, MAP2K4, MARK3, MAX, MC3R, MC4R, MCTP2, MEAF6, MED13L, MEF2C, METTL8, MEX3B, MFAP2, MFHAS1, MIB1, MIEF1, MIER3, MOXD1, MPHOSPH6, MRTFB, MTOR, MYPN, NCKAP5, NFATC1, NFATC4, NFE2L3, NFIC, NFIL3, NFKBIA, NIPBL, NOA1, NOP58, NOSTRIN, NPR3, NT5DC1, NUCB2, NUDT6, NUMB, OGFRL1, PAPPA, PAPPA2, PAX9, PBX4, PCGF5, PCOLCE2, PCSK1, PCSK5, PDE11A, PDE1A, PDE8A, PDLIM4, PDS5B, PEX16, PEX2, PHACTR2, PIK3R1, PIP4K2B, PITX1, PKN2, PLEC, PML, PPIL6, PPP3R1, PRKCZ, PRKG1, PRKG2, PRRX1, PRSS48, PSD2, PSMD13, PTCH1, PTP4A2, PTPN14, PTPRG, PTPRJ, PXDN, PXMP4, QSOX2, RAB18, RAB28, RAD51B, RBL2, RDH14, RFC1, RFT1, RHOD, RIBC2, RMI1, RMP64, RPL34, RPS21, RSBN1L, RWDD3, RXRA, RYBP, SAMD4A, SAMHD1, SBNO1, SCAPER, SCARA3, SCMH1, SDCCAG8, SEPTIN14, SERPINE2, SERPINH1, SH3PXD2A, SHOX2, SIPA1L3, SLBP, SLC16A7, SLC16A9, SLC22A3, SLC25A13, SLC35D1, SLC38A2, SLC38A9, SLC7A1, SLCO1C1, SLF2, SLIT3, SMAD6, SMCHD1, SMOC2, SMOX, SOCS2, SOCS5, SOX5, SOX9, SP3, SPAG17, SPIN1, SPPL3, SPRED1, SPRY2, SPRY4, SPTBN1, SSH2, STAG1, STARD3NL, STAT1, STAU1, SUCLG2, SUFU, SUPT3H, SV2A, SYN3, TAFA1, TASOR, TBX18, TBXT, TEAD1, TENT4B, TENT5A, TET2, TGFB2, THADA, TLE3, TMEM106B, TMEM176A, TMEM263, TMEM270, TMEM74, TNPO1, TRIB1, TRIM27, TRIOBP, TRIP11, TULP4, TUT7, UHRF1, UHRF2, VANGL2, VGLL2, VILL, VPS53, WASHC3, WDR26, WDR35, WNT3, WNT5A, WWC2, WWP2, XPA, XRCC1, ZAP70, ZBTB20, ZBTB38, ZBTB4, ZC3H11A, ZCCHC24, ZDHHC7, ZEB2, ZFAT, ZHX2, ZNF462, ZNF536, ZNF638, ZNF678, ZNF687, ZNRD2, ZRANB3

Column: mmc2.xlsx-BMI-Nearest_Gene
Caption: Table S1. Summary of Jointly Associated SNPs Suggested by SOJO
Genes (73): ADCY3, AGBL4, ATP2A1, BCDIN3D, BDNF, CADM1, CADM2, CCDC171, CLIP1, DMXL2, EHBP1, ELAVL4, EPB41L4B, ERBB4, ETV5, FHIT, FOXO3, FPGT-TNNI3K, FTO, FUBP1, GBE1, GNAT2, GNPDA2, GPRC5B, GRID1, GRP, HHIP, HIF1AN, HIP1, HNF4G, HSD17B12, ILRUN, KAT8, KCNK3, KCTD15, LINGO2, LMX1B, LRP1B, MAP2K5, MC4R, MTCH2, MTIF3, NAV1, NEGR1, NLRC3, NRXN3, NT5C2, OLFM4, PGPEP1, POC5, PRKD1, PRKN, PTBP2, QPCTL, RABEP1, RALYL, RARB, RASA2, RMC1, RPTOR, SBK1, SCARB2, SEC16B, SLC39A8, STXBP6, TCF7L2, TFAP2B, TLR4, TMEM18, TOMM40, TRIM66, UBE2E3, ZC3H4

Column: mmc2.xlsx-WHRadjBMI-Nearest_Gene
Caption: Table S1. Summary of Jointly Associated SNPs Suggested by SOJO
Genes (41): ABCA1, ADAMTS9, BCL2, BMP2, BTNL2, CALCRL, CCDC92, CEBPA, CMIP, CPEB4, DCST2, EYA2, FAM13A, FGFR4, GDF5, GORAB, HMGA1, HOXA11, HOXC13, JUND, KCNJ2, KLF13, LEKR1, LY86, LYPLAL1, MAP3K1, MEIS1, MSC, NFE2L3, NKX2-6, NMU, PBRM1, PEMT, PLXND1, PPARG, RFX7, RSPO3, SFXN2, SMAD6, SNX10, VEGFA
